Paper: PMC11122047
Source: Rummagene, which extracts columns of genes from supplementary tables. Genes are given as human symbols even where the study used another organism, and not in the table's order.

Column: ijms-25-05475.nxml-Table_1-Target
Genes (7): CALM3, CAMK2G, CAMKK2, HSP90AA1, MCU, ROS1, TRAP1
